Source: Rummagene, which extracts columns of genes from supplementary tables. Genes are given as human symbols even where the study used another organism, and not in the table's order.

Genes (7): C2, C3, C4A, C5, C6, C7, C9
Column: v1.xml-Table_1-Unnamed_1

Paper: PMC13567722
